Paper: PMC11425820 (part 4 of 4)
Source: Rummagene, which extracts columns of genes from supplementary tables. Genes are given as human symbols even where the study used another organism, and not in the table's order.

Column: ao4c05039_si_001.pdf-83-URI1
Genes (160): RICTOR, AKAP8L, POR, EWSR1, ZNF483, ECT2, FAR1, PPWD1, SMAD2, SON, RPS8, HSDL2, KARS1, PSMB2, NFXL1, LAMP2, TUSC2, LIMD1, GOSR2, QPCTL, NELFA, ZMYM4, RRM2B, MYCBP, SPG7, RBM34, ABRAXAS2, SETD1A, HMGCL, RBM7, RAB34, GCLC, RPA1, VPS28, ATP11C, PFAS, BLOC1S1, PPP4C, LRRC59, ALDH9A1, RBM6, REXO2, AP1G2, MTX3, HDAC2, BCS1L, AARS1, LPIN2, BCHE, RBM12B, GCN1, RBBP4, PFKL, ELMO2, AKAP7, HADHA, SCD5, B3GAT3, PRPF8, TRIM24, SMYD5, GALK1, SH3KBP1, PPM1G, TRABD, MYL6B, FOXO1, ESYT2, CCAR1, RPL5, IK, CENPV, DDX1, TMCO1, JMJD1C, LGALS1, IQGAP1, DNAAF5, G6PD, GNL3L, RSPRY1, UBTF, THOC1, ARL6IP4, ADPRS, COG8, TEX264, KIF11, ANAPC2, ZNF687, LYN, ESYT1, TP53RK, LAMTOR3, CLTCL1, COA4, CTBS, PCYT1B, MTREX, AHCYL2, ARMC8, IGFBP5, AURKB, MTIF3, EMC1, TMEM87A, BCCIP, RELA, NUDT2, DDX56, POLR3F, HADHB, GATAD2A, BAZ1A, EIF2AK2, NCKIPSD, MBD3, DVL2, OSBPL1A, PDCD11, HSP90AA1, MTR, NAA20, CBX5, PTPN2, CERS4, TXNL1, AK4, RIMS4, GNL2, DHX57, TPT1, SGF29, CBFB, POLR1B, SLC16A1, BRAP, THOC3, EIF3G, SEC16A, HSD11B2, NCAPD2, TTK, MSTO1, COQ8A, RACK1, CCDC47, TAF10, NOLC1, TBC1D4, RIDA, IPO4, PTPRF, RUVBL1, ABHD11, GIT2, RRM1, TBL1XR1, PDRG1, PHLDB1

Column: ao4c05039_si_001.pdf-84-BLMH
Genes (161): RABL3, METTL13, SUPV3L1, MTMR6, ZMIZ1, EIF2B1, NUP107, FAM120B, KMT2D, MORC3, NAMPT, LHPP, DNPEP, PRKDC, SART1, AAAS, RPL22, PRTFDC1, STX8, COMMD2, TPRKB, UBA6, TERF2, TRAF2, ZNF207, SACS, CWF19L1, ETFDH, FHL2, CBL, CSTF3, RHOT2, LARP4, FLII, KDELR1, TMLHE, TPM4, SDK2, ATIC, HNRNPH1, NAF1, BRD7, HDAC1, EXOSC10, GATC, SNRNP200, CDC26, OGFR, DNMT3A, HNRNPAB, RAB24, KDM3B, UFL1, QDPR, XRCC6, POLR3E, PYGM, PSMD2, HNRNPH2, MYLK, TRIM22, OBSL1, SNRPB2, PSMD11, MDN1, MFAP1, RAB29, CRYZL1, CD2AP, SLC39A14, VARS2, SNX6, SMG8, FUT8, NCLN, MGST1, SORL1, NOP58, LRRC57, TOP2A, PLRG1, SEC62, ERCC2, SPCS1, MKI67, RRP1B, GULP1, NUP214, ADPGK, RASA1, PIK3R2, PSMC1, QTRT1, INF2, FBXW11, FERMT1, KNOP1, NKRF, GCHFR, RPL35A, CD151, ELAVL1, SH3BP4, SNX27, GNG12, ASCC1, AP3B1, NRF1, TRMT10C, MED15, TRIM71, ESD, RPP40, PSMD13, RPS14, BID, FIS1, RBM15B, ZRANB2, ANKZF1, TRAF6, POLR1C, GTF2F2, VPS4B, UBR5, MAPK1, WDR81, RALY, NCEH1, SRSF10, POLR2K, STXBP3, CDH1, CNOT4, SEMA6A, MYH10, ZNF318, SF3B4, PLXNB2, MMP14, DIABLO, MPV17L2, B3GNT7, ERAL1, FAM20B, ZC3H14, RNASEH2A, ARL6IP5, PSMD7, TOMM40L, METTL26, SRPRB, ALG11, CETN2, VPS26C, BRCC3, DHX15, SRI, PRMT7, UPF1, INTS8

Column: ao4c05039_si_001.pdf-85-NQO2
Genes (157): SRP68, BUB1B, CORO2A, PAN2, ARHGEF10, TMEM201, DCAF11, ZC3H18, SIX4, VPS35L, DDX39B, GYS1, RNF40, GAK, CDCA2, CLINT1, TSSK4, PSMB1, PARP1, HMGCR, SUN1, FADS1, PNN, CMSS1, NTPCR, KEAP1, ATAD3B, EIF4E, SUMO1, PSMD14, CRADD, SLC33A2, SMNDC1, CTNNAL1, SEPHS1, GDPD1, NIFK, RPS12, LIG3, ZC3H4, LDB1, TCF12, IFT27, LBR, WDHD1, SPAG9, POFUT1, PSMG2, SORD, DKC1, ANO10, SPIN1, RNF41, GPX1, INTS9, FASTKD2, HK2, SKIC3, ACP2, ASS1, ASL, TIMELESS, HEMK2, RIOK2, PES1, RNGTT, TOR1B, PEX1, CDK9, SALL4, PEA15, MTIF2, EPHB4, BAG5, SETMAR, MRPL20, OSBPL6, FHOD1, SRRT, SFSWAP, C1orf50, DNMT1, SNAP47, HNRNPU, U2AF1, FNBP1L, CORO1B, PRKAR1B, DHX38, MAT2A, RPA3, RBM22, PLAA, PCNA, PPP4R3A, LYPLA1, TIA1, MAGED1, CREB1, NACC1, PRPF38B, POLR3G, MTNAP1, EIF3E, TTC27, SLC39A6, RPL11, CDH3, ITGAV, PCYOX1, TMED10, YLPM1, YBEY, TBC1D23, TERF2IP, GLMN, SEC63, DAGLB, KIFBP, ACAA2, LYZ, AFP, GCAT, ATG7, PAK4, GTF2E2, CERS1, RPS28, HECTD1, HYPK, SKA3, DDX27, GUF1, PRKD2, PARVA, RFC5, USP9X, SFRP2, SCRIB, PSMD4, GOSR1, KPNA6, NCBP1, MYDGF, RAN, MYSM1, RPL30, OSTM1, RAF1, NOB1, PCBP2, RPS9, SRM, RAB5A, MSH6, PPP6R3, TGOLN2

Column: ao4c05039_si_001.pdf-86-ACTN4
Genes (159): DENND4C, GLTP, PRKAG1, TRA2B, PSMB4, PRAF2, MED14, DIMT1, HSPA2, TOR1AIP2, LRWD1, LRRN1, HDLBP, UPF3B, MGME1, CCS, ALDH2, HNRNPA3, GOLGA5, PIH1D1, SCLY, SNTB2, BRMS1L, PLPBP, ANKHD1, ARGLU1, ARF4, NASP, ANKLE2, STK4, AACS, EPB41L5, C2CD2, TMEM245, CLIC4, TTI1, NOP56, EIF2B2, SF3A3, POLE3, FUBP1, CCAR2, MYBBP1A, FXR1, FKBP8, SAP18, AATF, KCMF1, C12orf43, NUDT4, SSU72, MAPKAPK2, LUC7L3, PSMD8, BPTF, NOP53, WFS1, RPS3, SRP72, COPB2, TARS3, ATG5, RTCB, RBM10, BSCL2, CHD4, GSTK1, MAN2A1, SNRNP70, PSMC4, TCERG1, PHAX, CHD2, EIF6, AFAP1, PPM1B, COPG1, INTS13, TWF1, KIF22, CUL5, SH3D19, DRG1, SNRPC, HDDC3, MAP3K4, SNX2, EIF5, BLOC1S3, WASHC3, THUMPD1, PHB2, ANP32E, ORC5, PSMC3, ELP2, ZC3H11A, NME4, IGF2BP2, HAUS1, LSM2, PRDX1, ASPH, GOLPH3, SRPX, RBM27, GFER, WDR54, TIMM29, DDX10, SPEN, ARHGEF1, VPS36, KIF14, SNAPIN, RRP15, SPECC1, UBXN1, REXO4, HSPA13, RANGRF, CPVL, GABPA, XRCC5, MRE11, MED23, RAB17, PSMD1, PCF11, HNRNPK, ATP6V0A2, TJP1, COX20, IKBKB, VPS18, TARS2, VPS39, ILF3, HS2ST1, YME1L1, PIGT, HELLS, FCSK, PARD6B, TRMT112, NOL3, ANAPC1, NUFIP2, LAMB1, MAGED4, SRSF6, PUM3, LUZP1, KLHL7, ESRP1, OSBPL9, CCDC51, UCK2, WNK1

Column: ao4c05039_si_001.pdf-87-THSD7A
Genes (158): CSRP2, PTPN13, EFTUD2, RARS2, PSMA6, COMMD9, MTAP, NPC1, FKBP15, SSB, NEMF, KLC4, DDX54, PSMC6, GTF2F1, C6orf132, MAPK7, DDX42, ELP3, GRWD1, RRM2, THOP1, KCTD21, MCM3AP, SELENBP1, ZIC2, SCAF11, BOLA3, DHX8, PREB, SDF2, BCLAF1, CDC73, VCL, CD320, AGPAT1, SPAG5, COG7, CTU2, PSMG4, HNRNPUL1, ABHD12, PRKCZ, PDZD4, BUD31, LEO1, TTC38, RBM15, SERPINE2, CWC22, SNX18, ASCC3, SENP8, POLE, ITCH, RPRD1A, UBE4B, FUS, CECR2, CRKL, EXOSC6, RAI14, NCBP2, PHF3, TIMM17A, INTS2, MICAL1, HAUS5, SMARCD1, AIMP2, NSMCE4A, PHACTR4, AKT1, FAH, HNRNPR, NRBF2, UBR2, LIG1, CCDC22, LDHA, RECQL, MED8, TMEM263, TRMT61A, GALNT1, RBM33, PALM2AKAP2, SREK1, PAPSS1, TMEM59, XRCC1, BOD1L1, UTP15, NCK1, ADISSP, ECE1, LTN1, UBXN7, ARVCF, GALNT2, VMA22, APIP, DPP3, KHSRP, SRSF5, PSMD6, AARS2, SPART, TECR, KPNB1, ZC3HAV1L, ACO1, TRIP11, SSR1, DLGAP5, CCDC80, SLC1A5, MTM1, CACTIN, MCM3, HACL2, PRPF19, CDKAL1, CDO1, HIBADH, PLCG1, PSMD9, NIT1, IGF2R, HSD17B4, STK26, BRD2, ALG9, SERPINB1, ABCB6, RNF167, POLR2L, CNOT2, GET1, SMPD4, POLD2, PPHLN1, STEEP1, ZNF830, SLC12A2, CTR9, CLDN6, UFSP2, MCM6, MON2, QSOX2, PNPO, TMOD3, ELP1, ZMPSTE24, USP47, UTRN, NFYB

Column: ao4c05039_si_001.pdf-88-NUP188
Genes (155): NAP1L1, WDR11, DEK, LEMD3, COQ8B, HGH1, CHDH, DIDO1, MANF, BNIP1, ALDH4A1, MAPK14, SHROOM2, SETDB1, RNASEH2C, WIPF2, SPTBN4, MED28, SCAMP2, GCA, RINT1, SART3, SLC12A9, NFYA, PPIE, DDX19A, PTPN12, MRTO4, HEATR3, PSMC2, U2AF2, CUL4B, RBM28, DLG5, GINS4, FTSJ3, HMGN2, TRUB1, STAMBP, CWC15, CAPN1, GPKOW, DLG3, PCID2, ENPP1, RPS27, LSG1, SFXN2, PIAS4, PCIF1, EIF4A3, TAPBP, EXT2, PDCD10, MPV17, RILPL1, PSME1, NDC1, NOP2, NFYC, SF3A2, TAF6, RPS21, MAD2L1, CHEK1, TOMM7, GTF2E1, WDR5, EED, MTRF1, CPSF3, INTS10, ARHGAP12, CADM4, NUCLEOLIN, FKBP11, TSLIG3A, CLN5, POLR1E, SNX15, BIRC5, CSNK1D, EBP, TDP2, CLIC6, EIF3H, PAIP2, POLR2A, FTL, ACADS, COG5, SKIC2, ARL3, ZNF622, ARAP1, POLA1, TPD52L2, PSMD3, NUP88, PHF6, PABPN1, NCAPH, NCBP3, ERP44, EIF2B5, FECH, RPS6KA1, DHX16, POLR2I, DCAF8, SF3B1, SLTM, SUPT6H, EHD2, EHMT2, TMEM222, PTGDS, AQR, TARBP2, NUP205, ABAT, LAMTOR2, MTA3, DPF2, IFT56, FANCD2, GORASP2, BZW1, NUP155, FNBP1, ADO, ITIH4, AIP, NPLOC4, CSTF2T, TMED2, CCDC12, CERT1, CPT2, TOP1, KIF20A, FDX1, NOCT, TONSL, PIGO, HNRNPF, SELENOO, RPRD2, RABEPK, STAU1, TXLNA, GLIPR2, PAK1IP1, CDCA3, DCAF1

Column: ao4c05039_si_001.pdf-89-CDK7
Genes (161): RABEP2, PRPF40A, ZFYVE21, NPM1, COX11, CTDP1, TMA16, EPB41, EIF2D, KTN1, FGF2, PLOD1, THYN1, RBM47, STX18, DNAJC2, GNPDA2, NGDN, MGA, SBDS, HEBP2, KNTC1, PHGDH, UTP3, HAT1, CTSH, CTIF, NOM1, RTTN, ABCC1, RBM14, CPSF7, RAD21, NONO, TXNL4A, SAE1, SUZ12, NUP93, ATP1A2, HNRNPM, SLC39A7, BOD1, ITGB1, SIGMAR1, UBR7, DNPH1, NUP62, GAB1, PTGIS, RAD18, PAPOLA, PSME2, B4GALT4, ACBD5, SMARCA1, TSN, FAU, PNKP, MOGS, PKN2, ANLN, ZNF451, PHIP, GTF3C4, PPIH, FKBP5, POLR2E, COG1, ERBB2, EXOSC8, AKAP9, OTULIN, PLEKHG3, GON7, API5, MKRN2, HAUS8, ANXA11, POLB, WARS2, FNDC3A, PDLIM5, SLC5A6, SUPT16H, SMARCC2, CBX2, SS18, TRMT1L, EIF4E2, CSTF1, BPNT2, GRAMD1C, TMEM165, MORC2, DOHH, OLFM2, FLNB, NUBP1, DRG2, MPST, UGGT1, HS1BP3, ASCC2, RCOR1, BOP1, GPC4, MICU2, TPR, SMARCC1, RNF2, GIGYF1, ARHGEF16, SLC44A2, PTGR1, MRM1, SEC22B, GORASP1, MTA2, RFX3, RBM5, CLIP1, ZC3H13, GLE1, UNC45A, BAZ1B, CIRBP, CYFIP1, PLIN3, PLCB3, PFN1, APEX1, NLE1, HPS6, MED22, CPSF1, ZNF346, DCAKD, BUD13, FRAS1, MTA1, RAD50, CCDC93, FAF2, SF3B5, EPB41L2, TUBGCP2, BCAS2, MVB12A, PSMA1, PQBP1, PDCD6IP, ZNF609, TRIP12, SAT2, GTF2B, PPL, PAAF1, ACTN2, ESF1, NFKB2, FNTA

Column: ao4c05039_si_001.pdf-90-MYO1C
Genes (158): TM9SF3, PRMT5, NUP43, CTPS2, MTDH, FSTL1, DNAJB11, CPSF2, RFC2, SLC25A20, SRSF1, NSD2, THEM6, PWP2, STAT3, EPHB1, RAB43, C9orf78, SKA1, CNOT3, ALAD, TRRAP, OTUD6B, POLR2H, NARS1, KRR1, FRYL, ALDH3A2, TFB2M, DDOST, FBXO7, RCOR3, DYSF, SETD3, HSPA4L, CCNK, RNF20, PRDX6, SALL3, PSMA4, PAWR, CALR, METTL3, BICD2, FLYWCH2, MED4, FADD, PRUNE2, IDE, RAB11FIP1, ARB2A, GDF11, TST, CAPG, SIRAL1, SPINT2, UBE2E3, RRAGC, EHD4, PDS5B, RPS5, GRB10, ZNF281, TMEM97, METTL16, PRPF6, SLC4A1AP, PEX19, HACL1, CHMP2A, PAF1, GBF1, SUMF2, NOP14, POGLUT1, NUDT16L1, MIS12, CHD1, RPS20, PGK2, ZFTRAF1, RTRAF, PLEKHA5, PPIL4, RBMXL1, CDC123, LEMD2, XPNPEP3, ALPL, DNASE2, RPS15A, UBAC1, ADK, SLC27A2, GLS2, EMG1, TRAPPC5, DDB2, SDF2L1, RER1, CCN2, THOC6, DDX23, PRPF38A, SNRNP27, MPHOSPH8, SQSTM1, RP2, SYNE1, TMEM43, ZNF423, GTF2A1, SAFB2, DCLK2, DCUN1D5, SNRPF, SPAG7, CTBP2, LRRFIP2, FLT1, PIGK, SLX9, SVIL, SRSF2, CCDC25, NAA30, SMG9, RSF1, PAICS, MLLT1, GOLM1, PHPT1, ILF2, WDR12, CZIB, RPS7, ZW10, PTMA, SUPT5H, TSSC4, TMEM163, WDR77, COL18A1, GINS2, ACTN3, RB1, LGMN, NBAS, EXOSC9, KIAA0319L, C19orf25, SRSF9, CPSF6, RFC4, CMTR1, IPO9, ENO3, MIA3

Column: ao4c05039_si_001.pdf-91-CCDC134
Genes (161): FHL3, RAB19, ISG15, DDR1, AHCTF1, FUBP3, RPRD1B, LUC7L, SPC25, WDR43, HDGFL2, LAMP1, PRIM1, ZFR, EPS15, INTS6, ZNF521, TOM1, SPTLC2, U2SURP, EXD2, ATP11A, MBD1, CES1, TPPP3, TCAF1, GNE, RFLNB, ILK, TNFRSF8, GAR1, RNF138, PSMD12, NPC2, HEXIM1, NCAPG, TSPYL1, SNX1, SPG11, HAUS7, SPOUT1, RPAP1, NUMA1, FOXK1, SAFB, ZNF280C, BICRA, PRPF39, MLEC, POLR2C, ERI1, YAP1, UBE2G2, SRSF7, AKAP17A, RRP1, STAG2, PMM2, RO60, FUCA2, FRG1, DCAF7, TBL2, TTF1, TIMM10B, RFC3, RBMX, FAM114A2, ECI2, TAX1BP3, SNTB1, RMND5A, DSG2, IRF2BP1, GAA, COMMD10, TRIM25, CDC40, PPP1R11, BIRC6, GOLPH3L, PSMD5, PBRM1, MANBA, OARD1, QSER1, ACADVL, WDR4, PDS5A, RBX1, GMDS, MEAF6, SMC3, WTAP, PROCR, DEGS1, DOCK1, STT3B, ROR1, IMP3, RGMA, LAMTOR5, TRMT2A, SAP30BP, FBLL1, SND1, RIPK1, PHKA2, ANAPC7, SYT2, UHRF1, PPIG, BDH2, AKAP13, RRP12, DNAJC21, CLGN, THG1L, VIRMA, AP1M2, ORMDL2, COG2, CLCN7, NENF, RPP25L, YIF1B, PDCD4, WAPL, IMPA2, LRP8, SRSF3, IMPACT, SEC23IP, SNRPA1, PIMREG, CHMP2B, C1orf122, DR1, VPS37A, ALKBH6, FOXRED1, CAST, WIPI2, ZC3H7A, KIFC1, SLC27A3, UBXN4, NECAP2, ARFGAP3, ADAMTSL1, KDM2B, UPRT, CHD1L, DECR1, TAF5, TBCEL, COIL, PNISR, NUSAP1, APOOL, DNAJC10

Column: ao4c05039_si_001.pdf-92-HNRNPA1
Genes (156): DDX19B, TMX1, SAR1A, PDLIM7, DFFA, MIOS, BMS1, CNN1, TCF7L1, PLEC, HSPA5, GFPT1, KIF15, ALG5, LLGL2, SLC25A25, EHMT1, TJAP1, M6PR, PHF14, CNOT7, NUP37, GFUS, HNRNPD, LSM8, KIN, MCFD2, SORT1, HLTF, RNASET2, CKB, TXNDC12, TIGAR, ARID3A, ERP29, ADH5, SNU13, EPHA1, MLH1, APMAP, COG4, DDX41, HAUS4, DCAF13, PNPLA6, CHKB, LMF2, SGPL1, FKBP2, CD74, ZFP36L1, PRXL2A, CHID1, RSBN1, EZH2, TLN1, LCK, POLA2, BUB3, EP300, WRNIP1, CDK5RAP3, MIB1, PSMB6, PIGS, CDC5L, MYH9, SNRPD3, CISD2, MBOAT7, UNC119B, POLR2F, DDX28, CPSF4, TRIM65, GINS1, MFGE8, APRT, PYGL, CWC27, SPCS2, ALDH7A1, DSP, RBM45, DTYMK, HEXA, RCC1, PARN, PIGU, TFRC, NCAPG2, SCFD2, RRP9, CDK13, NELFE, WDR18, GMPPB, IPO8, ECHDC1, BLVRB, PSAT1, S100B, COLGALT1, ROCK1, CPPED1, ACTR5, MIS18A, SRP14, POLR3A, ABRAXAS1, SMC1A, ABCF1, ALAS1, NSMCE1, NOP16, MAP4, CLNS1A, COASY, TMEM106B, YES1, ACOX1, NEU1, MINPP1, STX5, PSAP, SF3B3, ZWILCH, PML, PRDM14, RRBP1, PPP1R10, CD2BP2, ITPR2, IGF2BP1, LCLAT1, CRELD2, AGO1, POLR3C, GIPC2, CMPK1, CDC23, IGFBP2, HERC5, MGMT, NIBAN2, DMAP1, RPL22L1, DAD1, EPHB2, EGFR, ABCD3, RAB23, HSPB8, DNTTIP1, DAXX, POGLUT3

Column: ao4c05039_si_001.pdf-93-TTYH1
Genes (154): TBK1, GPX8, HNRNPA0, DDX17, LLGL1, ALKBH5, MAD1L1, UHRF2, ELOVL6, DHX40, SUDS3, BEND3, DMAC2, SPINDOC, TAGLN2, CGN, HSPG2, ELOVL5, SLC35B2, AVEN, CAAP1, CPNE8, SSR4, PGPEP1, TPP1, POMK, NUP210, SLC27A1, PHRF1, BAIAP2L1, MRC2, EIF2S1, ARAF, ZNF24, KIF5B, MED20, LIMS1, CHMP4A, TIMP2, SIN3B, RTF1, MAN2C1, PHYHIPL, DOLPP1, MAP7, SEC61A1, CD63, SCAF4, NOTCH1, UIMC1, RDH11, PRC1, OXNAD1, ZGPAT, SORBS3, CRYAB, ATG12, WDR26, JAGN1, TCEA1, RETSAT, TECPR1, PTN, UBL7, TGFB2, ITPRIP, QKI, LMCD1, PCYT1A, ENDOD1, CRELD1, SAAL1, RAB13, ADSS1, ANO6, GLG1, BICD1, SNX33, RRP7A, ARIH2, FEN1, FZD3, SMIM20, IKBKG, NHLRC2, HEATR5A, GBE1, PBXIP1, STAT1, RIOX1, APPL2, CXorf38, RPN2, AKR7A2, IST1, LARP4B, TDRP, NR2C2AP, SET, PYCR3, MESD, CCDC97, MTERF3, IRF3, SPATS2L, RNF220, CFAP20, SMARCB1, RMI2, INTS5, DIAPH2, TNFRSF10B, NEDD1, NUDT5, NPTX2, NT5C, PRIM2, SLC41A3, BAX, PGM3, LMAN1, SUCLG2, YTHDC2, RIC8B, LAPTM4A, PSME3IP1, SIGIRR, PIK3C2A, NXN, HAUS6, C8orf33, EMC2, CYB5A, PHYH, SPC24, CTH, NHERF1, DARS1, SELENON, PTDSS2, UBA2, NGLY1, CCDC124, AS3MT, NAGLU, TRIT1, TATDN1, WDR70, B4GALT5, GMPR2, EXOSC7, PPP1R8, TIMP3, DYNLT1

Column: ao4c05039_si_001.pdf-94-NHP2
Genes (153): CLEC16A, HEXB, HACD3, TMED5, BAG2, AMDHD2, CDCA8, DDI2, PIPOX, SDF4, HDGF, TUBB6, NCOR2, HOOK3, ZBTB3, RIGI, LENG8, ZCCHC8, YJU2, DNAJC9, UBE2C, SCP2, ZYG11B, CRABP2, SNRPD1, PGM2, CKAP4, UBE2F, NAPRT, ANXA1, RWDD1, PDZD11, PDCL, PDLIM4, CRB2, SMARCE1, SEH1L, CGNL1, CD46, LSR, HMOX1, ACTL6A, FBLN2, ALYREF, FREM2, PPIB, LRRC4B, ECEL1, GDF15, TTC17, RHOG, NOP10, EPHA2, EMC3, GRB7, IGF1R, GTF2H1, ANXA6, ARHGEF18, FKBP7, ALG2, RNF114, KCTD5, LRATD2, ACSL5, ADA, GSTO1, SYPL1, MYO6, ORC2, CTSA, NAT14, WDR6, CAT, TMED4, PLEKHO2, COG6, IER3IP1, CST3, BET1L, LRIG1, CNNM3, KHDRBS1, PUDP, FAM50A, CROCC, IDH1, FBP1, TUBGCP3, NF2, PDLIM3, ERLIN1, OAF, CAMLG, COLGALT2, TMPO, AFG2A, ARK2N, SCARB2, STT3A, TMX2, EPS8, SSNA1, UBE2G1, CDK4, SPNS1, PEF1, SPARCL1, AGMAT, NUCB1, NTMT1, PUS3, SCD, KRT18, TCF3, UBAC2, PLEKHA7, DGKA, ZFPL1, NOVA1, XXYLT1, GPATCH8, PDIA3, SPOCK2, TMEM109, PLOD3, ALDH16A1, TMEM161A, GANAB, UGDH, FKBP1B, PNP, RCC1L, TPST2, UBE2S, ACAD11, PHF5A, UBAP1, TOR2A, RDX, HNRNPH3, LSM6, ANO8, AKTIP, NIPBL, CEMIP2, SFPQ, INCENP, CDK5RAP1, CTDSPL2, PLCH1, METTL1, GFPT2

Column: ao4c05039_si_001.pdf-95-VMP1
Genes (156): AIF1L, CALU, TRAM1, TAF7, MALT1, RBMS1, VTI1B, TOE1, RIOK3, DPAGT1, SRSF4, PYCARD, LCP1, NELFB, MYH14, DNAJC3, RPS6KA3, RIT1, SYNM, ABHD16A, SERPINH1, PRPF31, GPC6, GOLGA4, ZNF888, RCN2, DCHS1, EZR, TOR1A, TMEM209, LRPAP1, SNRPE, NBN, PPM1L, LMNB1, VAV2, ERBIN, JARID2, RPTOR, LRRC1, ARFRP1, MEST, RSRC2, CLCC1, POLD3, WDR55, DHFR, CPNE1, LAMB2, WDR62, SNRPD2, P3H3, PRCP, AGPAT3, CSTF2, P4HB, B3GALT6, POFUT2, CHD8, KIF23, PLCD1, TTYH3, ERAP1, SIN3A, THOC7, LRRC14, BRD1, LMAN2L, AKAP8, FAM114A1, SUFU, LACTB2, TYMS, KDSR, EWSR1, MYO1D, NUBP2, MCAT, POLR2D, TMEM205, MEN1, INTS4, PINX1, USP28, DCC, OLFML3, CAPNS1, DPH6, H1-0, STK3, MED30, RNPEP, RAB9A, MACROH2A2, TMED9, IFT20, SRBD1, TMPO, DKK3, DHRS7B, CHLSN, RBM8A, NOC3L, ERH, ERO1A, RCL1, STOM, CDIPT, MTO1, TMEM115, TRAPPC9, SPINT1, KIF1C, LMAN2, PLOD2, PDCD6, DPM1, SNAP23, TRIP4, PRKCSH, PPIL2, HMGN3, H4C1, NIBAN1, CLU, GLB1, BCAP31, SLC2A8, LMNB2, RFT1, METTL14, GOLIM4, NUP58, ETHE1, CCDC50, GNS, BBS9, PLS1, GFAP, MED1, TTC28, SCRN2, RBM25, F8A1, GPN1, LPCAT3, DDRGK1, SMG6, ASF1A, SARAF, HSP90B1, MGAT1, PAXX, EPS15L1, COPS9, ATP6AP2

Column: ao4c05039_si_001.pdf-96-SPCS3
Genes (159): ARPC1B, CD9, MYO1E, ARHGAP4, MSI2, LSM1, SINHCAF, WNT3, ACSF2, LGALS3BP, SLC75A1, ARSA, CNPY2, SEC11A, CDC42EP4, SPG21, TNC, CRYL1, GDPD2, GRN, UTF1, LMO7, MVP, EPCAM, TENM3, RCN3, EPHX2, ELMO1, YIPF3, POGLUT2, LRP4, HERC1, SURF4, PGGT1B, CIAO2A, APOE, GLA, LIN28B, SDCBP, P4HA1, GAN, PDE12, IQGAP2, FKBP9, ERMP1, DDX49, OCLN, NRM, CA2, CYP20A1, CLIC1, HMGB2, SPARC, OSBPL11, PLIN2, CHST14, DHRS7, NUDCD2, MED16, MPG, CDK2, INPPL1, CHGA, CREBBP, WDR46, PDIA4, ZMAT2, CASP6, TH, PREX1, RHBDD3, GALE, P4HA2, ERLIN2, SQOR, LAD1, GPRC5C, CTSB, LSM3, BTBD17, DPY19L1, EDF1, GPAA1, LMNA, GSTCD, PTPN6, S100A13, WASHC2C, REEP6, MSN, CNPY4, ANXA5, BAK1, TRIM21, SIAE, AAR2, NEK9, PIP4P2, KDM5B, EMC4, PGRMC2, MSI1, TRIP10, HMGN1, FKBP10, STIM1, GPC3, CAPN2, EMILIN1, AHNAK, DOCK3, PLSCR1, S100A16, MTTP, ATG16L1, KDM5C, RCN1, WLS, CHKA, H2BC1, BLOC1S4, CES2, ERGIC1, H6PD, MAGT1, FLNC, QPRT, PAPSS2, CNTN2, ITGA5, GALM, ODR4, ANXA3, PDIA6, CHMP1B, MAN2B1, GM2A, WASF2, AAMDC, CANX, RASA3, C1GALT1, TMED1, ARHGAP17, STX3, GPN3, DERA, GPC2, P3H1, BCL10, SETD2, NFKBIB, SDSL, PPP1R12C, SHMT1, PALD1, MME, SERPINB6, DGKE

Column: ao4c05039_si_001.pdf-97-IKBIP
Genes (91): CLCA4, CTSZ, MUC2, CD55, MFAP2, S100A11, CLCA1, MIS18BP1, VIM, CROT, FABP6, FCGBP, WNT7A, SLC35A3, EPS8L2, COL6A3, AGPAT2, NES, PDIA5, ANXA4, TGM2, S100A6, LGALS4, CPS1, KCTD12, GCG, DMBT1, GPA33, CEACAM5, SI, COL6A2, TSPAN8, CRISPLD1, HMGA2, ALDOB, HTRA3, CA14, APOA1, HSD17B11, PROM1, ACTBL2, GSN, DLK1, OTX2, KAT8, B2M, CRABP1, GYG1, AGR2, RCCD1, BGN, PEG10, FABP1, PBLD, COL6A1, GDF10, HSPB1, ALDH1A1, PRPH, AGRN, FBLN5, RTL1, VIL1, DIPK2A, VTN, TPBG, PPIC, PDE3A, CDH17, MUC13, APOA4, S100A10, CLCN5, NAGA, SEMA3C, KDELR2, PDCD2L, APOB, CHPF, SLIT2, TSPAN6, PON2, DCN, DHRS11, LAMA1, TGFBI, BLM, IGFBPL1, LGALS3, CBLL1, ADAMTS3

Column: ao4c05039_si_001.pdf-98-Gene_names_ANOVA_Significant
Genes (65): TSPAN8, FABP6, COL6A3, COL6A1, GM2A, TNC, AHNAK, ARSA, ARG2, ANXA5, NAGA, FKBP9, LGALS3, LGALS3BP, CRISPLD1, MVP, NAP1L1, MUC2, LGALS4, HTRA3, APOA1, DCN, S100A6, VSNL1, CROT, GLS, P4HA1, KCTD12, PEG10, VIM, ALDH1A1, GYG1, EPHX2, CLCA1, CA14, MTTP, AGRN, ALDOB, RASA3, ANXA4, BGN, CLCN5, GSN, PRPH, CRABP1, SI, FCGBP, ACTBL2, MAN2B1, MUC13, THY1, APOA4, CDH17, NES, CD55, IGFBPL1, MFAP2, PON2, APOB, DHRS11, SEMA3C, TGM2, BTBD17, HSPB1, VTN

Column: ao4c05039_si_001.pdf-99-CLIC1
Genes (67): NAP1L5, SOD3, HSD17B11, INA, PRRT2, TMEM35A, MAP1LC3A, PLPPR1, FABP3, ABLIM1, PLIN2, PKIA, TUBB2A, MAP1B, CELF3, PCP4, PGRMC2, FLNC, PROM1, OCLN, ARID2, SCG2, PODXL2, GOT2, GPC3, CYCS, NDRG1, SLC1A3, NCAM1, TUBB4A, TPBG, ACOT7, TUBB3, BLVRA, CPS1, GNG2, SLC8A1, PPIC, PDIA5, VIL1, CEND1, FABP7, COL6A2, HPRT1, TSPAN6, B2M, GNAO1, WIPF3, GRN, LY6H, NEGR1, OTX2, DPYSL5, GPM6A, CRMP1, EPS8L2, DCX, IKBIP, CYP4X1, ABI1, NEFL, CISD1, STX1A, DPP10, MSI1, GRM5, C1QTNF5

Column: ao4c05039_si_001.pdf-100-CAMKV
Genes (66): GNAI1, TMOD2, CNTN1, DIRAS2, TCEAL5, NEFM, CRYM, CACNB3, SHTN1, EML1, DSTN, GPRIN1, CAMK2A, KLHL14, STMN1, SLC6A17, DNM1, MAPRE2, L1CAM, SIRPA, NT5DC3, EFNB2, SYN1, LINGO1, IDH3A, IGSF1, PRKAR2B, APBA1, DPYSL2, PAK3, SYP, JPT1, ACAT1, SLC25A22, SNCB, ATP5IF1, SNCA, ME3, STX1B, PLXNA4, CORO1A, GNG3, MPZL1, DLG4, PACSIN1, CHGB, AQP4, ATP1A3, STXBP1, RGS7, LPL, DPYSL3, MOXD1, HPCAL4, MPC2, TTR, CAMK2B, ATP1B1, DNAJC5, WASF1, LYRM7, SNAP91, RAB33A, PLPPR3, TMSB4X, CALB2

Column: ao4c05039_si_001.pdf-101-NIPSNAP3A
Genes (66): S100A11, ACADSB, YWHAZ, LIN7A, ZMAT2, RAC3, VCAN, TNR, SOD2, SLC9A6, SNAP25, PGM2L1, SCAMP5, AK5, EPB41L1, SULT4A1, WDR47, LIN28B, MACROD2, NCDN, DMBT1, TPD52L1, PANX1, KIF3B, S100A10, CEACAM5, CLVS1, CDH13, SH3GL2, GPNMB, CXADR, DMTN, NRP2, NCS1, OLFM1, SPOCK1, SLC25A4, UCHL1, PAK5, PPFIA3, HMGN1, SYT7, LGI1, OPCML, SYNGR1, RAP2A, CD47, EPHA5, DYNC1I1, OXCT1, GNB2, GATD1, VGF, SYNGR3, STMN2, KIFAP3, GPD1L, CPNE4, ZC2HC1A, SLC23A2, PTPRO, CPLX2, SYN2, COTL1, C1QTNF4, SV2A

Column: ao4c05039_si_001.pdf-102-AGR2
Genes (5): GAP43, BASP1, ZNF732, HMGCS1, GCG

Column: ao4c05039_si_001.pdf-103-Gene_name
Genes (41): S100A10, CNTN2, APOB, NEFM, PCDHGB4, PLP1, CPNE4, IGFBPL1, ME1, KDELR2, PIPOX, PTPRO, ALPL, CAP2, MUC2, RTL1, TUBB6, GUCY1A2, SRGAP1, NEFL, TNR, MYD88, VGF, CRYM, SYN1, FKBP5, SALL3, NRP2, CYP4X1, INA, CROT, ATP6V0D2, NECAB2, GSTA1, TENM3, POLR3G, SLC16A2, DPY19L1, DYNC1I1, PRKCG, MUC13

Column: ao4c05039_si_001.pdf-104-RAB27B
Genes (43): CHRDL1, TRIM24, CLVS1, CAMSAP3, PYGL, PRKCB, ADD2, DCX, SYP, ALDH1A1, CPLX2, L1CAM, DLK1, BTBD17, MT-ND5, CNTFR, CACNA1A, ACTL6B, GPC6, GNG3, LINGO1, RGMA, NES, ALCAM, CLCN4, PCLO, EPHB2, SLC29A1, ADAP1, GPD1L, COLGALT2, SYN3, IGSF21, CAMK4, STX1B, VSNL1, ATP1A3, PLPPR1, MAP1B, THY1, HSPA6, TRIM36, SPOCK1

Column: ao4c05039_si_001.pdf-105-SYNM
Genes (43): POLB, GPKOW, MTMR1, SCG3, FSD1, CTTNBP2, CDH13, SLC6A17, TCEAL5, NCAM1, GNAO1, STMN1, RAB3A, HEXIM1, CADM3, GABRB3, PAK1, STMN2, SULT4A1, APOE, GAP43, RAB31, SYT7, CSRP1, HMOX1, TANC2, PRCP, ITGA5, NFASC, ATCAY, PAPSS2, CADM2, MAP1A, HSPB1, PACS1, PLIN2, CRMP1, CYB5A, NTM, STX1A, CD200, PLXNC1, TUBB4A

Column: ao4c05039_si_001.pdf-106-RBPMS
Genes (43): CEMIP2, DYNLRB1, NEU1, ATP8A2, PLCH1, IGF2R, DNAJB11, GRIPAP1, PAK5, MYO5A, RAB9A, MAP6, HSD17B11, CLCN5, ZNF521, WDR44, MTCL3, SHMT1, MAP7, PALM2AKAP2, BCL2L13, CLCN7, POLR3A, RAP1GDS1, APEX1, CAMK2B, RNF2, SV2B, CELF3, UQCC2, KIF5C, GPRIN1, MARCKSL1, CHML, PLPPR3, NT5DC3, LACTB2, VAC14, ELAVL4, CHGB, GAS7, MTPN, PRKAR2B

Column: ao4c05039_si_001.pdf-107-ATP6V1B2
Genes (42): LRP4, WDR43, PLXNA1, GIT1, TCEAL4, SNAP91, ARFGAP1, LGALS3BP, FGF13, ABLIM1, PGM2L1, SPIRE1, NUP205, SNRPB2, MAGT1, PPM1L, GSK3B, NUCLEOLIN, SPTBN2, PDIA5, GPRIN3, TP53BP2, MICAL3, CCDC50, VTI1A, TMEM164, DPYSL5, EEF1D, PPM1B, FDPS, SLC9A6, GRN, DEK, ARHGEF11, DCC, YAP1, AGAP1, ORC2, USP11, EVL, PHGDH, UQCRH

Column: ao4c05039_si_001.pdf-108-ALDH7A1
Genes (41): P3H1, RDH11, FDFT1, HDGF, PAM, ACTR1B, UGDH, GPX8, PRDX3, TMEM97, CIAO2A, EIF3E, STK26, NOTCH2, ERMP1, LRRC1, PNPLA6, SLC23A2, TKT, SDCBP, ANXA2, POFUT2, ATP2C1, FAM162A, SEMA3C, UQCRB, MRC2, SOD2, MAGI3, TFRC, UNC119B, GBE1, NUCB1, MYL12A, FKBP10, LIMS1, FBXO21, PLEKHA5, SQLE, CAAP1, ANXA5

Column: ao4c05039_si_001.pdf-109-ERO1L
Genes (43): PCP4, CADM1, MSMO1, TJP3, STON2, KRT18, PPFIA3, SLC7A1, SDHA, RBMS1, INPP5F, DHCR24, ARAP1, FLNB, RABL2A, GCC2, PFKP, PLS1, ITGAV, PBXIP1, H4C1, BAIAP2L1, GABBR2, ACAD11, PLOD2, PRNP, TGFBI, CHTF8, AKAP12, IQGAP2, IDI1, TFPI2, IGF1R, SCD, FADS2, FREM2, ATP2B2, MSI2, KCTD12, GNB4, POGLUT3, NANS, DHCR7

Column: ao4c05039_si_001.pdf-110-LDHA
Genes (28): SOD3, PRKCA, TAGLN, DSP, PEG10, COL6A3, ALDOC, HMGCS2, CGNL1, CAPG, CAT, PROM1, AHNAK, CAPS, MYH14, LGI1, GPC3, PLXNA4, TSPAN8, SLC12A4, SPON1, CDH1, DSG2, PSMG3, TTR, DCN, PDGFRB, CRABP2
